Paper: PMC3734006
Source: Rummagene, which extracts columns of genes from supplementary tables. Genes are given as human symbols even where the study used another organism, and not in the table's order.

Column: 1477-5956-11-31.nxml--Gene_symbol; 1477-5956-11-31.pdf-6-Gene_symbol
Caption: represent standard deviation. Gene symbols indicating different genes refer to Table 1 or Table **2**  Primers used for real time RT-PCRGAPDHANXA8KRT19LDHBPP2ATPMTUQCRC1
Genes (7): ANXA8 GAPDH UQCRC1 TPMT PTPA LDHB KRT19

Column: 1477-5956-11-31.pdf-4-Unnamed_8
Genes (6): LDHB TPMT KRT19 PTPA UQCRC1 ANXA8
